Paper: PMC6617737
Gene lists read by software from the paper's tables and supplementary files (Rummagene). Names were converted to human gene symbols, whatever the organism studied; row order is not kept.

Column: 13059_2019_1747_MOESM1_ESM.xlsx-Table_s6_szDMP_NeuN-Unnamed_22; 13059_2019_1747_MOESM1_ESM.xlsx-Table_s6_szDMP_NeuN-Unnamed_23
Caption: We performed FANS [**1**]  Supplementary Tables S1, S2, S4–S19. (XLSX 3715 kb)
Genes (11): ANKIB1 ERC2 FSTL5 GNA14 HDAC9 LHFPL2 MIS18BP1 NCMAP OSBPL6 SGCG SKAP1

Column: 13059_2019_1747_MOESM1_ESM.xlsx-Table_s7_szDMP_OLIG2-Unnamed_22
Caption: We performed FANS [**1**]  Supplementary Tables S1, S2, S4–S19. (XLSX 3715 kb)
Genes (73): ADH7 ALG10B ARHGEF38 ATP13A3 CAND1 CAPN14 CBLN4 CFAP61 CNTNAP2 COASY COL4A4 CST2 CYLC2 DAOA EXOC4 FBXO15 GJD2 GPX5 GRM3 GXYLT1 HCN1 IGFBP7 INVS KCNK1 KHDRBS3 KRT72 LRMDA LYZL4 MERTK MMP27 MYLK4 NBPF1 NBPF10 NBPF15 NCKAP5 NECTIN1 NT5C2 OSBPL1A PAM PCBP3 PCDH9 PDE4B PDHA2 PEBP4 PHACTR1 PINK1 POTEB POU6F2 PPP1R3A PPP1R9A PRKCE PRKG1 RUNX1 SERPINB4 SLC35F4 SNRNP27 SORCS1 ST8SIA5 STUM TMEM33 TMEM59 TRIM49B TRPS1 TTLL5 TTN TUBGCP5 UNC45B USH2A VPS13B VWDE ZNF3 ZNF322 ZNF621

Column: 13059_2019_1747_MOESM1_ESM.xlsx-Table_s7_szDMP_OLIG2-Unnamed_23
Caption: We performed FANS [**1**]  Supplementary Tables S1, S2, S4–S19. (XLSX 3715 kb)
Genes (74): ADH7 ALG10B ARHGEF38 ATP13A3 CAND1 CAPN14 CBLN4 CFAP61 CHN2 CNTNAP2 COASY COL4A4 CST2 CYLC2 DAOA EXOC4 FBXO15 GJD2 GPX5 GRM3 GXYLT1 HCN1 IGFBP7 INVS KCNK1 KHDRBS3 KRT72 LRMDA LYZL4 MERTK MMP27 MYLK4 NBPF1 NBPF10 NBPF15 NCKAP5 NECTIN1 NT5C2 OSBPL1A PAM PCBP3 PCDH9 PDE4B PDHA2 PEBP4 PHACTR1 PINK1 POTEB POU6F2 PPP1R3A PPP1R9A PRKCE PRKG1 RUNX1 SERPINB4 SLC35F4 SNRNP27 SORCS1 ST8SIA5 STUM TMEM33 TMEM59 TRIM49B TRPS1 TTLL5 TTN TUBGCP5 UNC45B USH2A VPS13B VWDE ZNF3 ZNF322 ZNF621

Column: 13059_2019_1747_MOESM1_ESM.xlsx-Table_s8_NeuN_DEG-Gene
Caption: We performed FANS [**1**]  Supplementary Tables S1, S2, S4–S19. (XLSX 3715 kb)
Genes (138): ABCF2 ACOT13 ACOX3 ACTR2 ADGRL3 AK9 AKAP5 ANKRD18B ANKRD40 AP1M1 ARFRP1 ARL5B ARSJ ATOX1 BCO2 BHLHE40 C1GALT1 CCND2 CCNL2 CD276 CLPX COPB2 COQ4 COQ6 COX18 CREG1 DCAF10 DCTN6 DHRS11 DIS3L DNAH5 E2F3 EFNB3 EGLN1 ENDOV ESCO1 ETNK1 EXOC1 EXOSC3 FAF2 FAM169A FAM3C FBH1 FBXW2 GIT2 GPHN GPR176 GSTA4 H1-0 HCN3 HECW2 HMG20A HNRNPL HSPA5 HSPA8 ITGB1 KAT7 KCNIP2 KHNYN KIF5B LYAR MAP1B MAPK10 MAST2 MDH2 MSL2 MYL6 NAP1L5 NBR1 NCR3LG1 NECAB3 NOL4 NRBP2 NSRP1 NTNG2 NUDC OXNAD1 P4HA2 PANK1 PCBP2 PDIA6 PEA15 PEG10 PHF20 PLAA PLAGL2 PMM2 POLR3GL PPL PPP1R15A PPP2R2C PRKAR2B PSMD1 PUM1 PXYLP1 RAP2A RBBP4 RNF144A RNF44 SCHIP1 SCRN1 SEMA6D SLC41A2 SNAPC4 SNRNP70 SOX9 STAT1 STX4 STXBP6 SYNPR SYT1 SYT4 TAF1B TBC1D12 TEX264 TMED5 TMEM64 TNFRSF11A TOMM5 TRIM9 TSPAN13 TTC31 TTC39C TUSC3 UBE2B UFD1 UNC5C UVRAG VCPIP1 VIPR1 VPS39 WDR97 XKR6 ZCCHC8 ZNF345 ZNF429 ZNF540 ZNF740

Column: 13059_2019_1747_MOESM1_ESM.xlsx-Table_s9_OLIG2_DEG-Gene
Caption: We performed FANS [**1**]  Supplementary Tables S1, S2, S4–S19. (XLSX 3715 kb)
Genes (164): ABCA2 ADAP1 ADARB2 ADCY6 AHNAK2 AHSA1 AKR1C1 ALDH3A2 ANKRD30BL APOL6 ARL13B ARRDC2 ATL2 ATP6V1A B2M BABAM2 BAG2 BCAS3 BSN C1orf198 C1orf35 CABLES1 CAMK2B CC2D1B CCDC174 CCNL2 CDC34 CELF2 CENPO CEP120 CFAP251 CLPB CNRIP1 COMMD2 COPS8 CRY2 CUEDC1 CUL1 CYP20A1 CZIB DCUN1D2 DDRGK1 DHX30 DIP2C DIPK2A DIS3 DYSF EPN2 FAM171A1 FBN1 FBXO32 FMNL2 FXR1 GABRG2 GALC GALNT1 GIGYF1 GOLGA8A GPC2 GPHN GPR135 GPR17 GPRC5B GTPBP2 HDAC1 HDDC2 HEMK2 HEXIM1 HGSNAT HMG20A HNRNPF HTRA1 IFT172 IKBKB IRAK4 IRF2BP2 ITGA9 KLHL24 LCA5 LMTK1 LRRC8C LZTR1 MACIR MAL MAPK1 MAST4 MC1R METTL22 MOB1A MTDH MTFR1L NAA25 NCOA3 NEK5 NGLY1 NKAIN2 NPDC1 NSUN6 NUB1 NUDT9 PATZ1 PKM PLCG1 PLCH2 PMP2 POGK PRMT3 PYCR2 QPRT RASAL1 RBM4 RPL21 RPL23 RPS24 RPS25 RRP1B RRP36 RSRC1 SLC7A6OS SMARCAL1 SNRPA1 SNX14 SOAT1 SORCS2 SOX12 SPATS2 SPCS1 SRFBP1 SRRM4 STRN4 SV2B SYNJ2BP TANC1 TDRD6 TMEM116 TMEM184B TRAPPC11 TRAPPC12 TRIM3 TRPV5 TUB TUBGCP2 UBE2K UBE3D UCK2 UNC80 VAMP4 WASHC4 WDR89 XPO5 XRCC5 YJU2B ZBTB18 ZBTB8B ZFP82 ZNF234 ZNF276 ZNF317 ZNF551 ZNF641 ZNF644 ZNF800 ZNHIT1 ZRANB1
